Source: Rummagene, which extracts columns of genes from supplementary tables. Genes are given as human symbols even where the study used another organism, and not in the table's order.

Genes (205): CAV1, MAPK8IP3, MDC1, EIF4E, PAK1, LAT, PKD1, ASAP1, MAP3K2, GNA15, CBLC, DOK1, SH3BP1, LCP2, DAB1, RAB34, CD3E, RPS5, WEE1, VAV1, MET, CASP9, CD247, CDCA8, DAG1, SH2D3A, CDC25C, PREB, PIK3R2, ARHGAP17, HES5, FCGR3A, MDM4, PIK3R1, PLK3, LMTK2, HMGA2, RPS6KB1, STAP2, GAB1, STMN1, PTPN6, CD33, DAB2, CAV2, LYN, BTK, VEGFC, ELK1, CCNE2, PLEKHB1, KSR2, PECAM1, RASL12, PRKD1, PELI2, STAT5B, PLCG2, VEPH1, PPP2R2A, DUSP3, RHOBTB1, LAMTOR3, THAP12, PEBP1, RPS6KB2, MAPK8IP2, SHC1, MAPK14, EVL, SRC, BRCA1, DCLRE1C, BMX, PTK2, RGS16, LIMK1, CDH5, FBXL12, GDF6, GJA1, DOK4, NBN, BLM, PIN1, PDGFRB, CRK, CLSPN, IFNAR1, INSR, GRB10, DNM1, TP53BP1, MAP2K4, ITGB3, NFATC1, RAB38, GSN, GAB2, AKAP12, TP53INP1, NEK7, SHB, DAPP1, EIF3B, PXN, RAD50, DUSP16, GRB2, CXCR4, RPS24, RASA1, DUSP19, E2F1, PAG1, IRF5, PTPN21, PTPRC, HSP90AA1, PTPN2, IL7R, PTPN11, MAP2K1, PEBP4, TEC, BCAR1, BCL3, IL2RB, STAT5A, CABLES2, PIP4K2A, PELI1, LY6G5B, CSNK2B, STAT2, PLEC, LZTS1, ELP2, FAS, FGR, CSK, VEGFD, HES6, INPPL1, PRKCZ, SNURF, OPRD1, PACS1, CREM, DYRK1B, MYT1, LIME1, DDR2, CD19, SH3BP2, BLNK, RAF1, KIT, IFNAR2, CBL, PKMYT1, HCLS1, GP6, INCENP, CTNND1, SSH3, CCNH, PRMT5, PTPN18, SYN1, SPDYA, CDCP1, MUC1, ATF2, EIF2AK4, SNRK, FCER1G, IGF1R, PTPRH, PPP1R8, MAP2K7, MAP4K5, PTPN1, STAM2, IL2RG, NCBP1, IL23R, PLCG1, EGFR, RPS6KA4, ERCC6, ERCC2, DOK3, RPS6KA2, KHDRBS1, DUSP22, USP45, HSPA9, DCAF6, HMGA1, BRAF, PLD2, LIMK2, WAS, CEACAM1
Column: pcbi.1004508.s008.xls-sp_pathway-S1_Table_Predicted_scaffold_proteins_and_their_associated_pathways
Caption: in S1 Fig. The predicted scaffold proteins and their associated pathways are listed in **S1 Table**  Predicted scaffold proteins and their associated pathways.(XLS)  Click here for additional data file

Paper: PMC4578958
